Gene lists read by software from the paper's tables and supplementary files (Rummagene). Names were converted to human gene symbols, whatever the organism studied; row order is not kept.

Genes (269): MKLN1, LY6H, NPHS2, RNF182, BARD1, SMURF2, TMEM9B, TCF24, GPR26, OPALIN, RBM22, RPP30, CTTNBP2NL, XDH, PADI4, CNKSR2, RPS6KA6, AGL, SIPA1L2, PRKAR2A, PARD6G, MAPK13, YTHDF1, MED21, RPS6KA5, FRMPD4, PDCD1LG2, AGPAT4, ATP8A1, COX15, SRP68, ALDH18A1, SLC35A5, RACGAP1, EFNB2, VCAN, PTBP1, PPP1R7, ACSL4, GCSAM, TMEM65, GDE1, SIRT5, TMED4, NME7, SS18L1, ACVR1C, POLDIP2, BIRC6, SMARCC2, G2E3, TXNL4A, ARHGEF33, PUM2, MEIS2, PAWR, MPP4, DCK, PINX1, PARPBP, ZDHHC15, ZNF704, RAB5C, SESN3, MPDZ, HSD17B13, ZNF557, IGF1, HYAL3, WWC1, IPCEF1, REP15, EIF4B, PBX1, DOK6, PDLIM5, HECTD4, DLD, ZNF268, FST, RNF103, HOXC9, SPATS2L, IL1RAP, PLB1, ATP1B1, COL5A2, TXNDC16, RPL15, ZKSCAN1, SNX14, ST6GAL2, DGKE, RCAN3, PRM2, LMO4, GORASP1, ZNF559, YAP1, MEI4, SH3TC2, ZNF440, PPRC1, ASXL2, ZNF84, PLEKHA8, KCMF1, MAGEA9B, TMEM101, WDR33, MAGEA9, CLPSL2, ZNF81, NTM, SLC16A10, DBF4B, ZNF845, ANKH, ZNF28, SMIM9, PRLR, MIF4GD, MAP3K7, COCH, PIGA, NOP9, IL2RA, LYRM4, CRYZL1, PLA2G12A, BAALC, DIO2, RHO, PLP1, DKK3, ARHGEF38, TBC1D12, ALKBH7, ARSJ, ADAR, CMBL, RAD18, FNDC5, NUDT16, GINS1, ITPRIPL2, UBXN2B, GALR1, PGM2L1, LPIN1, MATCAP1, PARP12, ZNF25, PARVG, PPM1A, TACC1, USP12, RNF138, CPEB1, ZDHHC21, MAB21L2, ZC3H14, MTRR, PRKAA1, SLC13A2, SLC26A2, CCDC117, MME, RBMS2, SPAG6, RAB3B, SCN1A, TICAM2, TCF4, SPTLC2, SLAMF8, ALG9, RAB21, NCMAP, MYO5B, MEAF6, ZNF879, TM4SF4, ENAH, MIXL1, ZDHHC17, SLC16A7, XKR6, AVPR1A, OR51E2, ENOSF1, SLFN5, SEPSECS, NUDT13, GRAMD1C, FOXL1, KDM2A, HNRNPLL, CAND1, STXBP1, KIF3A, PSME4, MLLT11, FKBP7, PAX8, DDX3Y, SOCS5, ITGB8, INA, OVOL1, TRIM36, MID1, CLN6, ARPP19, CNOT7, SLC38A1, ELAVL1, CACNB4, CLU, MTRF1, NHLRC1, TMEM248, ONECUT2, ZNF648, PRKAB1, PCBD2, UHMK1, ZCCHC2, ZNF678, SRRM4, CLN8, KDM6A, TFPI2, ZNF501, ZNF503, BCL2, STK40, MIA3, PEX11A, MAP4K3, PCYT1B, ST8SIA4, ZC3H12B, CACNG3, DOLPP1, AGFG1, KLHL14, IL6ST, SLC2A4, ABTB3, DDAH1, ERMAP, BLTP1, TNS3, KRAS, YTHDC1, NANP, EGR3, HDAC5, RUNX1T1, OSBP, DEFB118, MTX3, WIF1, NOC2L, SLC22A23, P2RX2, BTNL3, BTBD6
Column: 41419_2022_5188_MOESM4_ESM.xlsx-Sheet1-269_common_elements_in_miRDIP_miRDB_miRWalk_and_TargetScan
Caption: miRDB, miRDIP, miRWALK, and TargetScan, and 269 potential target genes were identified (Supplemental table **S1**)  Supplemental table S1

Paper: PMC9411600
